Source: Rummagene, which extracts columns of genes from supplementary tables. Genes are given as human symbols even where the study used another organism, and not in the table's order.

Genes (6): DIO3, CYTH1, DIO2, C3, C2, C4A
Column: medicina-59-00113.nxml--Stedtfeld
Caption: fracture patterns according to the Neer, AO/OTA, Garnavos/Lasanianos, and Stedtfeld classifications is summarized in **Table 1**  Patient characteristics; fracture classifications according to Neer, AO/OTA proximal and metaphyseal, Stedtfeld, and Garnavos/Lasanianos; used implants; follow-up with outcome; and observed revisionsD4A2D2D3B1-3C3B2-1C2C4B2-3B1-2

Paper: PMC9864720
